Paper: PMC11365483
Gene lists read by software from the paper's tables and supplementary files (Rummagene). Names were converted to human gene symbols, whatever the organism studied; row order is not kept.

Column: peerj-12-17797-s003.xlsx-Target_Annotation-Protein
Genes (568): AAK1 AARS1 ABL1 ABL2 ACAD10 ACAD11 ACADVL ACOX1 ACOX3 ACP1 ACSL5 ACTR2 ACTR3 ACVR1 ACVR1B ACVR2B ACVRL1 ADCK1 ADCK5 ADD2 ADK ADSL AFF1 AFF4 AGR2 AIMP1 AK2 AKAP9 AKR1C3 AKT1 AKT2 AKT3 ALK AP1B1 AP1G1 AP2A1 AP2A2 AP2B1 AP2M1 APRT ARAF ATR AURKA AURKB AXL AZI2 BAG2 BCR BLVRB BMP2K BMPR1A BMPR1B BMPR2 BRAF BRD4 BTK BUB1 C2CD5 CAB39 CABLES1 CACYBP CALM1 CALR CAMK1G CAMK2B CAMK2D CAMK2G CAMK4 CAMKK2 CAPNS1 CAPZA1 CARS1 CBR1 CCAR2 CCDC47 CCNA2 CCNB1 CCNB2 CCNE1 CCNE2 CCNH CCNI CCNK CCNT1 CCNT2 CDC23 CDC42BPA CDC42BPB CDC42BPG CDC7 CDK1 CDK10 CDK12 CDK13 CDK16 CDK17 CDK18 CDK2 CDK3 CDK4 CDK5 CDK6 CDK7 CDK9 CDKL5 CERS2 CHD4 CHEK1 CIBAR2 CILK1 CIT CKAP5 CKS1B CLIC1 CLK1 CLK2 CLK3 CLK4 CLTCL1 CMPK1 CNOT2 COG1 COMT COQ8A COX6C CSK CSNK1A1 CSNK1D CSNK1E CSNK1G1 CSNK1G2 CSNK1G3 CSNK2A2 CSNK2B CTTN CYC1 DBI DCAF7 DCK DCTPP1 DDB1 DDR1 DDR2 DDX1 DDX19A DDX31 DDX3X DDX42 DDX6 DHCR24 DHX30 DKC1 DMPK DNAJA1 DNAJB11 DNAJC3 DNAJC9 DSG1 DYNLL1 DYNLL2 DYRK1A DYRK1B EFS EGFR EIF2AK1 EIF2B1 EIF3I EIF3J EIF3M EIF4G1 EIF5B EPHA1 EPHA2 EPHA4 EPHA5 EPHA7 EPHB2 EPHB3 EPHB4 EPHB6 ERBB3 ERBB4 ERCC2 ERLIN2 ERN1 ERN2 ETF1 ETFB EWSR1 EXOC4 EZR FADS2 FAH FAM111A FANCD2 FANCI FARSB FDPS FECH FER FES FGFR1 FGR FIBP FLNB FLT3 FRK FYN GAK GAPVD1 GEMIN4 GFPT1 GHITM GLO1 GNAI2 GPI GRAMD1A GRB2 GRB7 GRK2 GRK6 GSK3A GSK3B GSKIP GSPT2 GTPBP4 HBG1 HCK HDAC6 HMOX2 HNRNPH3 HSP90B1 IARS2 IGF1R IGF2BP3 IKBKE ILK IMPDH2 INA INCENP INPPL1 INSR IPO7 IRAK1 IRAK3 IRAK4 IRS2 JAK1 JAK2 KIT KLHL6 LAGE3 LASP1 LATS1 LCK LIMK1 LIMK2 LMAN1 LSM3 LUC7L2 LYN MAP2K1 MAP2K2 MAP2K3 MAP2K4 MAP2K5 MAP2K6 MAP3K1 MAP3K11 MAP3K2 MAP3K20 MAP3K3 MAP3K4 MAP3K5 MAP3K6 MAP4 MAP4K1 MAP4K2 MAP4K3 MAP4K4 MAP4K5 MAPK1 MAPK10 MAPK11 MAPK14 MAPK15 MAPK3 MAPK7 MAPK8 MAPK9 MAPKAPK2 MAPKAPK3 MAPKAPK5 MARK2 MARK3 MARK4 MAT2A MCM4 MDH1 MDN1 MED23 MELK MERTK MET MFAP1 MINK1 MLLT1 MLST8 MNAT1 MST1R MTOR MTREX MYH10 MYH14 MYLK MYLK3 NASP NAT10 NCKAP1L NDUFA13 NDUFB5 NEK1 NEK2 NEK3 NEK7 NEK9 NLK NME2 NNT NPM1 NQO2 NRK NTRK1 NUAK2 NUCKS1 NUCLEOLIN OLA1 OPA1 OSBPL3 OSBPL8 OSGEP OXA1L P4HB PAG1 PAICS PAK2 PAK4 PAK6 PASK PCYT1A PDCD10 PDCD11 PDGFRB PDXK PEBP1 PFKP PGD PGRMC1 PHKA1 PHKA2 PHKB PHKG2 PI4KA PI4KB PIGK PIGT PIK3C2A PIK3C2B PIK3C3 PIK3CA PIK3CG PIK3R1 PIK3R2 PIK3R4 PIM1 PIM2 PIP4K2A PIP4K2B PIP4K2C PKMYT1 PKN1 PKN2 PKN3 PLA2G2A PLK1 PLK4 PPIB PPP1CA PPP4R2 PPP4R3A PRKAA1 PRKAB1 PRKAB2 PRKACA PRKACB PRKACG PRKAG1 PRKAG2 PRKAR2A PRKCA PRKCB PRKCD PRKCI PRKCQ PRKCSH PRKCZ PRKD1 PRKD2 PRKD3 PRKG1 PRKX PRPH PSMA7 PSMB6 PSMC4 PSMD12 PSMD6 PSMD7 PSMG1 PTCD3 PTK2 PTK2B PTK6 PTMA PTPN1 PTPRC PYCR1 PYCR2 PYGB PYGL RAB10 RAB27A RAB6A RABGAP1 RABL3 RAC1 RAN RANGAP1 RASSF2 RASSF3 RASSF5 RET RIPK2 RIPK3 RNPEP ROCK1 ROCK2 RPL10 RPL13 RPL28 RPL31 RPL35 RPL35A RPL4 RPL6 RPS4X RPS6KA1 RPS6KA3 RPS6KA4 RPS6KA5 RPS6KA6 RPS6KB1 RPS9 RRP8 S100A6 S100A8 S100A9 SACK1A SACK1B SACK1E SAE1 SARNP SAV1 SBK1 SDAD1 SEC16A SEPTIN9 SGTA SIK2 SIK3 SLC16A3 SLC25A11 SLC25A5 SLC25A6 SLC2A1 SLC5A1 SLK SMARCC1 SMARCE1 SMC1A SMC2 SMS SNAP29 SNRNP200 SNRPF SOD2 SPAG9 SPG11 SRC SRP68 SRPRA SRRT SRSF2 SSR1 STK10 STK11 STK16 STK17A STK24 STK26 STK3 STK38 STK38L STK4 STRADA SUCLA2 SUMO2 SYK SYNGR2 TAGLN2 TANK TAOK1 TAOK2 TAOK3 TAP1 TBK1 TBKBP1 TEC TESK1 TESK2 TEX264 TGFBR1 TGFBR2 THRAP3 TM9SF4 TMEM33 TMEM94 TNIK TNK1 TNK2 TOP2A TOP2B TP53RK TPRKB TRAF2 TRAF7 TRRAP TTC7B TTK TUBB6 TUFM TXN TYK2 UBA1 UBAP2L UBASH3B UBE3C UGGT1 ULK1 ULK3 UNC119 VDAC3 WEE1 YARS1 YES1 YTHDF2 YWHAG YWHAQ

Column: peerj-12-17797-s003.xlsx-Kinobeads-Gene_Name
Genes (502): AAK1 ABL1 ABL2 ACAD10 ACAD11 ACADVL ACOX1 ACOX3 ACP1 ACSL5 ACTR2 ACTR3 ACVR1 ACVR1B ACVR2B ACVRL1 ADCK1 ADCK5 ADD2 ADK ADSL AFF1 AFF4 AIMP1 AK2 AKR1C3 AKT1 AKT2 AKT3 ALK AP1B1 AP1G1 AP2A1 AP2A2 AP2B1 AP2M1 APRT ARAF ATR AURKA AURKB AZI2 BCR BMP2K BMPR1A BMPR1B BMPR2 BRAF BRD4 BTK BUB1 C2CD5 CAB39 CABLES1 CALM1 CALR CAMK1G CAMK2D CAMK2G CAMK4 CAMKK2 CAPNS1 CAPZA1 CARS1 CBR1 CCAR2 CCDC47 CCNA2 CCNB1 CCNB2 CCNE1 CCNE2 CCNH CCNI CCNK CCNT1 CCNT2 CDC23 CDC42BPA CDC42BPB CDC42BPG CDC7 CDK1 CDK10 CDK12 CDK13 CDK16 CDK17 CDK18 CDK2 CDK3 CDK4 CDK5 CDK6 CDK7 CDK9 CDKL5 CERS2 CHD4 CHEK1 CIBAR2 CILK1 CIT CKAP5 CKS1B CLK1 CLK2 CLK3 CLK4 CMPK1 CNOT2 COG1 COMT COQ8A COX6C CSK CSNK1A1 CSNK1D CSNK1E CSNK1G1 CSNK1G2 CSNK1G3 CSNK2A2 CSNK2B CTTN CYC1 DBI DCAF7 DCK DCTPP1 DDB1 DDR1 DDR2 DDX1 DDX3X DDX42 DDX6 DHCR24 DHX30 DKC1 DNAJA1 DNAJB11 DNAJC3 DNAJC9 DYNLL1 DYNLL2 DYRK1A DYRK1B EGFR EIF2AK1 EIF2B1 EIF3J EIF3M EIF4G1 EIF5B EPHA1 EPHA2 EPHA4 EPHA5 EPHA7 EPHB2 EPHB3 EPHB4 EPHB6 ERCC2 ERLIN2 ERN1 ERN2 ETF1 ETFB EWSR1 EXOC4 FADS2 FAH FANCD2 FANCI FARSB FDPS FECH FER FES FGFR1 FGR FIBP FLNB FLT3 FRK FYN GAK GAPVD1 GEMIN4 GFPT1 GHITM GLO1 GNAI2 GRAMD1A GRB2 GRK2 GRK6 GSK3A GSK3B GSKIP GSPT2 GTPBP4 HBG1 HCK HMOX2 HNRNPH3 IARS2 IGF1R IGF2BP3 IKBKE ILK IMPDH2 INA INCENP INPPL1 INSR IPO7 IRAK1 IRAK3 IRAK4 JAK1 JAK2 KIT KLHL6 LAGE3 LASP1 LATS1 LCK LIMK1 LIMK2 LMAN1 LSM3 LYN MAP2K1 MAP2K2 MAP2K3 MAP2K4 MAP2K5 MAP2K6 MAP3K1 MAP3K11 MAP3K2 MAP3K20 MAP3K3 MAP3K4 MAP3K5 MAP3K6 MAP4K1 MAP4K2 MAP4K3 MAP4K4 MAP4K5 MAPK1 MAPK10 MAPK11 MAPK14 MAPK15 MAPK3 MAPK7 MAPK8 MAPK9 MAPKAPK2 MAPKAPK3 MAPKAPK5 MARK2 MARK3 MARK4 MAT2A MCM4 MDH1 MDN1 MED23 MELK MERTK MET MFAP1 MINK1 MLLT1 MNAT1 MST1R MTREX MYH10 MYH14 MYLK MYLK3 NAT10 NCKAP1L NDUFA13 NEK1 NEK2 NEK3 NEK7 NEK9 NLK NME2 NPM1 NQO2 NTRK1 NUAK2 NUCKS1 NUCLEOLIN OLA1 OPA1 OSBPL3 OSBPL8 OSGEP P4HB PAG1 PAICS PAK2 PAK4 PAK6 PASK PCYT1A PDCD10 PDCD11 PDGFRB PDXK PEBP1 PFKP PGD PGRMC1 PHKA1 PHKA2 PHKB PHKG2 PIGK PIGT PIK3R1 PIM1 PIM2 PIP4K2A PIP4K2C PKMYT1 PKN1 PKN2 PKN3 PLA2G2A PLK1 PLK4 PPIB PPP1CA PPP4R2 PRKAA1 PRKAB1 PRKAB2 PRKACA PRKACB PRKACG PRKAG1 PRKAG2 PRKAR2A PRKCA PRKCB PRKCD PRKCI PRKCQ PRKCZ PRKD2 PRKD3 PRKG1 PRKX PRPH PSMA7 PSMB6 PSMC4 PSMD12 PSMD6 PSMD7 PSMG1 PTCD3 PTK2 PTK2B PTK6 PTMA PTPN1 PYCR1 PYCR2 PYGB PYGL RAB10 RAB27A RAB6A RABL3 RAC1 RAN RANGAP1 RASSF2 RASSF3 RASSF5 RET RIPK2 RIPK3 RNPEP ROCK1 ROCK2 RPL10 RPL13 RPL28 RPL31 RPL35 RPL35A RPL4 RPL6 RPS4X RPS6KA1 RPS6KA3 RPS6KA4 RPS6KA5 RPS6KA6 RPS6KB1 RRP8 S100A6 S100A8 SACK1A SACK1B SAE1 SARNP SAV1 SEC16A SEPTIN9 SGTA SIK2 SIK3 SLC16A3 SLC25A11 SLC25A5 SLC25A6 SLC2A1 SLC5A1 SLK SMARCC1 SMARCE1 SMC1A SMC2 SMS SNAP29 SNRNP200 SNRPF SPAG9 SRC SRPRA SRSF2 SSR1 STK10 STK11 STK16 STK24 STK26 STK3 STK38 STK38L STK4 STRADA SUCLA2 SUMO2 SYK SYNGR2 TANK TAOK1 TAOK2 TAOK3 TBK1 TBKBP1 TEC TESK1 TESK2 TEX264 TGFBR1 TGFBR2 THRAP3 TMEM33 TMEM94 TNIK TNK1 TNK2 TOP2A TOP2B TP53RK TPRKB TRAF2 TRAF7 TRRAP TTK TUFM TXN TYK2 UBAP2L UBASH3B UBE3C UGGT1 ULK1 ULK3 UNC119 VDAC3 WEE1 YARS1 YES1 YWHAG YWHAQ

Column: peerj-12-17797-s003.xlsx-in_BT-474-Gene_Name
Genes (146): AAK1 AARS1 ABL1 ABL2 ACAD10 ACAD11 ACVR1 ACVR1B AGR2 AKAP9 BAG2 BLVRB BMP2K BTK BUB1 CACYBP CAMK2B CAMKK2 CCNE1 CDC7 CDKL5 CHEK1 CIT CLIC1 CLK1 CLK3 CLTCL1 COQ8A CSK CSNK1A1 CSNK1E CSNK2A2 CSNK2B DDR1 DDX31 DMPK DSG1 DYRK1B EFS EGFR EIF3I EIF3J EPHA1 EPHA2 EPHA4 EPHA7 EPHB2 EPHB3 EPHB4 ERBB3 ERBB4 FAM111A FECH FER GAK GAPVD1 GRB7 HDAC6 IKBKE INCENP IRAK4 LIMK1 LIMK2 LUC7L2 LYN MAP2K1 MAP2K2 MAP2K5 MAP3K1 MAP3K2 MAP3K20 MAP3K3 MAP3K4 MAP4K2 MAP4K3 MAP4K5 MAPK10 MAPK11 MAPK14 MAPK9 MARK2 MARK3 MERTK NASP NDUFB5 NEK1 NNT NQO2 NRK OXA1L PHKA2 PHKB PIK3C2B PIK3R1 PIM1 PIP4K2B PIP4K2C PKMYT1 PKN1 PKN2 PLK4 PPP4R3A PRKACA PRKACB PRKACG PRKCB PRKCD PRKCI PRKCZ PRKD1 PRKD2 PRKD3 PRKX PTK2 PTK6 PTPRC RABGAP1 RET RIPK2 S100A8 S100A9 SACK1B SACK1E SBK1 SDAD1 SIK2 SIK3 SLK SPG11 SRP68 SRRT STK10 STK17A STK24 TAGLN2 TAP1 TEC TGFBR1 TGFBR2 TM9SF4 TNK1 TNK2 TUBB6 WEE1 YES1 YTHDF2

Column: peerj-12-17797-s003.xlsx-with_Caki-1-Gene_Name
Genes (74): ABL1 ABL2 ACAD11 ACADVL AURKA AURKB AXL BCR BTK CDK17 DDR1 DDR2 EPHA1 EPHA2 EPHA4 EPHA5 EPHA7 EPHB2 EPHB3 EPHB4 EPHB6 ERN2 EZR FECH FER FLNB FLT3 FRK GPI GRB2 HCK HSP90B1 IKBKE INCENP IRAK1 IRAK3 LCK LIMK1 LYN MAP2K1 MAP2K2 MAP2K5 MAP3K1 MAP3K20 MAP4 MAP4K1 MAP4K2 MAP4K3 MAP4K5 MELK MERTK MET MST1R NQO2 NTRK1 PDGFRB PIP4K2C PLK4 PRKCSH PRKD2 PTK2B PTK6 RET RIPK2 RIPK3 SLK SOD2 SRC STK10 TAOK2 TESK1 TNK1 UBA1 UNC119

Column: peerj-12-17797-s003.xlsx-Omipalisib_Probe-Gene_Name
Genes (18): CLK1 DDX19A IRS2 MLST8 MTOR PI4KA PI4KB PIK3C2A PIK3C2B PIK3C3 PIK3CA PIK3CG PIK3R1 PIK3R2 PIK3R4 RPL28 RPS9 TTC7B
